Paper: PMC3766724
Gene lists read by software from the paper's tables and supplementary files (Rummagene). Names were converted to human gene symbols, whatever the organism studied; row order is not kept.

Column: v1.xml-Table_1-Gene
Genes (9): ATXN2 CNBP DMPK FMR1 FUS PABPN1 SETX SMN1 TARDBP
